Source: Rummagene, which extracts columns of genes from supplementary tables. Genes are given as human symbols even where the study used another organism, and not in the table's order.

Genes (6): ACE2 ADRB2 CD68 MPO TACR1 TMPRSS2
Column: 12905_2023_Article_2378.nxml--Name_of_antibody; 12905_2023_Article_2378.nxml--Unnamed_0
Caption: section of endometrial samples as follows: SARS-CoV-2 cell entry proteins, ACE2 (MAB-933), mouse monoclonal, **1**  List of antibodies used in current studyACE2TMPRSS2NK1RADRB2CD68MPO

Paper: PMC10158702
